Source: Rummagene, which extracts columns of genes from supplementary tables. Genes are given as human symbols even where the study used another organism, and not in the table's order.

Genes (6): C5 C9 IL10 IL18 IL4 IL6
Column: 12974_2015_436_MOESM2_ESM.docx-0-Gene

Paper: PMC4666175
